Paper: PMC9856407
Source: Rummagene, which extracts columns of genes from supplementary tables. Genes are given as human symbols even where the study used another organism, and not in the table's order.

Column: cells-12-00308.nxml--Biomarker
Caption: and post-treatment (predictive) biomarkers were considered. A summary of our review is presented in **Table 1**  IHC-based markers previously linked to ICD and/or ICBICAM-1CALRGal-3MPONRP-1CC3PD-L1
Genes (5): CALR, CD274, HTATIP2, ICAM1, MPO
